Gene lists read by software from the paper's tables and supplementary files (Rummagene). Names were converted to human gene symbols, whatever the organism studied; row order is not kept.

Genes (5): ATF6 DDIT3 EIF2AK3 GAPDH HM13
Column: 41419_2022_5154_MOESM3_ESM.docx-0-Name
Caption: cancer. The mRNA expression (Fig. 1E, F) and protein level (Fig. 1G, H, Fig. S**7A, B**)  Supplementary Material

Paper: PMC9509374
